Source: Rummagene, which extracts columns of genes from supplementary tables. Genes are given as human symbols even where the study used another organism, and not in the table's order.

Genes (15): SF3B1 HNRNPD HNRNPM DHX9 SFPQ NOVA2 QKI FUS CPSF4 ZC3H14 ILF3 MBNL1 U2AF1 HNRNPL SRRM4
Column: KRNB_22_2525914.nxml-Table_1-Protein

Paper: PMC12218527
